Paper: PMC12419853
Gene lists read by software from the paper's tables and supplementary files (Rummagene). Names were converted to human gene symbols, whatever the organism studied; row order is not kept.

Column: ACEL-24-e70160-s003.xlsx-Sheet2-Common_upregulated_genes_between_BubR1H_H_hearts_and_heart_failure_patients
Genes (102): NELFE, SRD5A1, ASPRV1, RPL41, ECM1, RBP7, SHISA5, STBD1, IER3, TMEM176B, EGR3, GPR135, SERPINE2, GTF3A, NPDC1, IFITM2, CSRP2, BET1L, UBTD1, USE1, RABAC1, ALOX5AP, FRZB, NPPA, PHLDA3, SEMA4B, CCS, RPLP2, CD63, FOXS1, S100A8, FZD2, GPR35, IGFBP7, RPS29, POSTN, PLVAP, EFHD2, ROMO1, RPS16, FOXN2, HYPK, NPPB, TMEM234, ALG1, GNPTG, NANS, PARP11, FKBP10, SELENOM, SHISA4, GPX1, NMRK2, RPL3, NUP214, RPL18A, PRR33, VGLL2, CCDC85B, CRLF1, ID3, MIF, PPP1R15A, ACHE, RPL32, ENG, MGLL, GDF6, IFITM3, S100A9, TIMP1, IER2, KCTD11, CENPB, ATF5, APOD, DRAP1, BEX1, PSMB10, QSOX1, CAVIN3, SCARA3, LTC4S, RASL11B, LEMD2, EPHX1, RPL10, CLU, JPT1, CRABP2, DACT3, AOPEP, BOLA2, PYCR2, UCK2, BGN, TMEM160, KLHDC3, MED11, FJX1, CH25H, PMM1

Column: ACEL-24-e70160-s003.xlsx-Sheet2-Common_downregulated_genes_between_BubR1H_H_hearts_and_and_heart_failure_patients
Genes (27): MRPS15, SPAG7, APC, DNMT3A, GPN1, SUCLA2, BPGM, MRPS31, PALLD, NDUFS4, DNAJA3, VPS4A, MRPS22, GNPAT, IDH2, GATB, PSMA6, APEX1, NDUFAB1, NDUFAF2, MRPS9, PRKRA, TIMP4, MRPL51, PRDX6, TMX2, MMADHC
